Paper: PMC5767785
Source: Rummagene, which extracts columns of genes from supplementary tables. Genes are given as human symbols even where the study used another organism, and not in the table's order.

Column: fnins-11-00743.nxml--Gene
Caption: by the assistance of their Hsp40/DnaJ co-chaperones (Qiu et al., 2006; Gorenberg and Chandra, 20**1**)  Clinicopathological features of DnaJ/Hsp40-linked PD/ParkinsonismDNAJC13DNAJC6DNAJC12DNAJC5DNAJC10
Genes (5): DNAJC10 DNAJC6 DNAJC12 DNAJC5 DNAJC13
